Paper: PMC8755727
Gene lists read by software from the paper's tables and supplementary files (Rummagene). Names were converted to human gene symbols, whatever the organism studied; row order is not kept.

Column: 41598_2021_4209_MOESM1_ESM.docx-1-Ensembl_ID; 41598_2021_4209_MOESM1_ESM.docx-1-Gene_symbol
Caption: Breakdown of read alignment by transcript biotype (as annotated in each reference genome—Mus musculus GRCm38.**1**)  Supplementary Information
Genes (14): CHST3 GFAP BEND4 SERPING1 DUSP6 SPP1 NEUROD6 GAD2 C1QB CD44 KRT5 TMEM176A CHST6 EFHB
